Source: Rummagene, which extracts columns of genes from supplementary tables. Genes are given as human symbols even where the study used another organism, and not in the table's order.

Genes (10): BDNF, CCL2, CD68, CD86, FOS, IL2, LCP2, PIK3R1, PLEK, RAC2
Column: jir-17-3079.nxml-Table_1-Gene

Paper: PMC11107956
